Paper: PMC10599805 (part 2 of 18)
Gene lists read by software from the paper's tables and supplementary files (Rummagene). Names were converted to human gene symbols, whatever the organism studied; row order is not kept.

Column: res-133-791-s001.xlsx-All_Cell_Types_DEG-NMJ
Genes (1383): TSC22D1, MAN2A1, N4BP2L2, CKAP5, JDP2, SBK1, TRDN, GHR, ART3, CENATAC, AKAP13, PPP2CA, PCSK6, FRAS1, MYOG, ETS2, PDGFC, LRRC7, ABHD3, RUFY2, DDX3Y, RPL31, KAT2B, ZNF714, SEPTIN2, AKAP6, RYR2, FUCA1, SLC39A11, MTMR3, NSD1, CLNS1A, HS3ST5, EPS15L1, B3GALNT2, DCUN1D1, PLA2G4C, AK2, ANO6, TNIK, MCF2L2, NSD3, PDCD11, NFE2L1, PCMTD1, ZSWIM6, UPF3A, FYCO1, SMARCC1, PACS1, MYLK, KCNB1, ZC3H6, CYRIB, RBM20, MYO1E, VSTM4, WEE1, TRPS1, NCALD, SPDYE2, SLC16A4, SLC7A2, CSNK1A1, NVL, PLS3, DDAH1, SLC35F1, PABPC1, MAK, FGF6, SLC19A2, FAM171A1, GCNT1, PDE11A, EEF1A1, USF3, YAF2, CD99, NNMT, ATP2A2, ARMCX4, EIF2S3, PDLIM3, EMG1, UACA, PPM1B, FBXO40, ZNF608, FBXO27, DTNA, FAM13B, ERRFI1, SREK1, YPEL1, TCP11L1, NME3, ANKRD10, ARSG, ABCC5, MLF1, NCOR2, TMTC1, THRB, RPS6KA5, PDE4B, HPN, TMEM165, CAT, PRICKLE1, SREBF2, PAH, UTY, NREP, PDE7A, MAFK, PFKFB2, MOB3B, CRTC3, DAPK2, IKZF2, LPL, RNF144B, PSMD8, SLC25A27, ADK, OGN, CACNG6, ZFHX3, SGCB, REEP1, TCEA3, MCL1, TNFRSF19, MDM2, GABARAPL1, FASTKD1, ARPP21, TMEM64, MEIS1, CARHSP1, PDHX, FAM78B, SPATA22, SND1, DIAPH2, HOMER2, MB, SPOCK1, DYRK2, CDC16, ADAMTS16, PYGM, FANCC, DPP6, GLRX, ACTN2, AAK1, SHROOM3, LTBP1, TP63, HNRNPH1, LARP4, CFLAR, PPP1R3A, PABPN1, SH3GLB1, ANKFY1, UCK2, SEPTIN9, TBC1D22B, EIF4A1, MGST3, CREB5, RBMX, COL4A5, SLC25A34, PPFIA2, TMCC1, EPB41L5, DIP2A, SGCE, SMG1, CCSER2, SLC16A3, COL28A1, OMD, MGA, CKM, NCOA1, ERBB3, WNK2, ASPH, PLEKHA5, PALLD, COLQ, NEO1, XIAP, CLIC5, OGA, COX20, PPP3CA, WDFY3, SRSF11, ARID5B, LPCAT3, TMLHE, RANBP9, TMEM131, CRPPA, TIMM44, OCIAD1, CACNA2D3, DMTF1, PLPP3, ZER1, ZDHHC20, IGF1, FILIP1, EYA1, CD55, SLC44A2, TYW1, BRAF, B4GALT5, COMT, SLC38A4, TIAL1, CMSS1, SSBP3, ZFY, KPNA3, CAPZA1, SNX21, SLC41A1, ST3GAL6, UBE2Q2, ATXN1, MYH2, NUCKS1, PTPN1, FNDC3A, TMEM237, ZNF532, KLHL4, PPP6R3, YPEL2, TMEM38B, KCP, RERE, CALD1, CDC42EP3, ABCC4, CD36, PRKAA1, ADPRHL1, SLC22A4, SIK2, KANK1, WDR43, RASGRP3, UTRN, CHD2, NCOA2, POR, ATP6V0A1, ATP2C1, KATNBL1, RIF1, RSPO3, SEMA6C, STS, PPP1R3C, ELK3, SCARB2, CYREN, SCAF8, LUC7L, OTUD7A, AQP11, NBDY, FREM2, VMP1, ZNF280D, NEK10, P4HA1, HNRNPU, SEC13, SPAG9, SYNPO2, CNTFR, GTF2IRD1, HAS2, CEACAM19, SYNE1, MAT2A, RNF212B, MTA3, FKTN, MIA2, SLC22A3, SMARCA5, ARL17B, KPNA1, R3HDM2, GNAQ, RCAN2, KDM6A, PCNX4, SFMBT2, GMPR, ERAP1, RPLP0, MAP1LC3B, EYS, EPS15, ANK1, DNM1L, PCNT, STRN3, PHACTR4, MED23, MEF2C, SYNPO2L, IARS1, FMN1, CCM2, WWOX, PRKCE, MUSTN1, ASB15, ELAPOR2, ARHGAP24, YIPF4, MPDZ, PSEN1, ITGB6, NR1D2, SIPA1L2, ST6GAL1, PLEKHB2, FSIP2, UBE2G2, AP4S1, UBE2D3, RSBN1L, MPV17L, ZMYM4, DZIP3, ADCY8, LRRC9, RNLS, CACNA1S, GAREM1, COX6A2, PRKDC, TMEM135, SRPK1, MYLK3, RARRES1, ENTREP1, AGBL3, CCDC63, BCKDHB, RCOR3, FHIT, MYL2, ROR1, ATP8A1, CNNM4, LRCH3, SLC36A2, HMG20A, MACF1, SLC51A, MYPN, VSIG10, MYO9A, HYAL4, SRL, UGGT2, PHACTR2, MAU2, ZBTB16, SLC25A36, CD99L2, NBEA, ZNF385B, CAB39, RTN4, AMPD1, AQP7, VPS54, NRF1, DNAAF9, TPTE2, BAZ2B, SRA1, DHRSX, PIR, RAB21, TRAK1, FHL2, NRIP1, CALM1, NAA15, DENND5B, ZNF138, ACTN4, MGLL, RREB1, TUT4, OSBPL3, UBE2D2, MYOT, IL6R, WWC2, MICAL3, RAMP1, HMBOX1, DNHD1, TXLNB, SOS1, RTN2, MYL6, SLC8A3, KLF13, ASB18, AGO4, KLHL24, LRRN3, CDC27, TJP2, LMTK2, UNC5D, CACNG1, GLMN, NFU1, GRIK1, NMRK2, TSPAN9, RRAD, MBD5, KDM5A, SLC25A21, CCDC39, PNISR, BMPR2, MYL11, ECH1, NOSIP, MAPK1, SLC38A1, KBTBD12, FN1, SESTD1, SORBS1, DNAJC1, IDH2, RPLP1, MROH7, SPATS2L, MTMR7, PIK3R1, ARHGEF10L, DHRS7, LONRF2, MMP2, MDFIC, TSPAN7, TOGARAM2, FGF13, MDM4, ACTG1, CDC14A, RUNX1, ZNF43, DDIT4L, RPLP2, KDM3B, GSE1, FHL1, TTC3, MYOM3, REPS2, UMAD1, ATP1A2, GBE1, DOCK10, ZNF148, ZBED5, CD82, PUM3, HERC4, RNF32, MUSK, CAMKMT, FUS, REC114, USP54, PTPRG, BICD1, STAT3, UBAP2, SMAD1, TET2, TSPAN3, TNRC6A, ANKS1B, SSH2, MARK1, ERBIN, P2RY14, MEF2A, TNNC2, MYL1, LRRC37A2, DCLK1, TTC19, RBM26, GALNT17, QKI, BEST3, NCAM1, ETF1, UBAC2, GATAD2B, TBC1D8, CD46, G0S2, GALNT18, CDK8, USP25, PLXNA2, ZDHHC2, PAK1, TBC1D4, PPARGC1A, NAF1, PXDNL, DDX21, UBR2, ZNF106, DCLRE1A, KAT6B, PLPP1, PCM1, SOD2, PRKN, BPTF, TAOK1, TPST2, EEA1, CREBBP, EXOC6B, EEF1AKMT1, SNTB1, DMGDH, RAPH1, MKLN1, IGFN1, SLN, TGFB2, RBFOX2, MYOZ1, GTF2IRD2B, NDFIP1, BLTP1, ANKRD12, ABCG1, COPS4, BABAM2, CEP57, CDKAL1, ZNF254, SLC38A6, TM4SF19, ATG10, LRRK2, CCDC6, BTG2, DGLUCY, ZBTB46, GPHN, PDE4D, PDLIM5, EIF5B, MAST2, SEC16B, MCU, EFCAB7, STAM, MYH3, DHRS3, CUX2, SYT2, LPGAT1, KCNN3, FBXL13, CD164, XIRP2, RPL3L, GRAMD1B, TAF12, TRPV3, SREBF1, ZNF680, SSBP2, SLC6A6, QRICH1, MTHFD2L, ABCA5, SIL1, SGCG, ZC2HC1C, MEGF10, PHF14, MAGI2, UBE2G1, MARK3, HECTD1, ATP1B1, ECHDC2, CPVL, CAPN3, TPM3, C10orf71, PBX1, COL8A1, PLCD4, PPFIBP2, RMDN2, GRIP2, PCNX1, RPRD2, EPHB1, YTHDC2, EPC1, TFDP2, ENGASE, SLC9D1, MYH6, TTC7B, CIRBP, POLR2J3, IMMP2L, HECTD2, ARMC8, TPM1, ANAPC1, RETSAT, MT-CO3, WDPCP, AMMECR1, RALYL, SMC6, WBP4, STXBP3, PAFAH1B1, PPA2, ZMYM2, TAF4B, PRMT3, UBE2E3, SLCO3A1, AUH, EDA2R, ZYG11B, EFR3A, SMCHD1, MROH8, LRRTM3, BMPR1A, RARB, USP9Y, MYO10, ANKRD2, MYL12A, ZEB1, MCAM, COL24A1, FKBP5, LRIG2, MTUS1, KLHDC1, DEK, FOSL2, ARFGEF3, MYOM2, RBMS1, GAPDH, SRPK3, SNX6, PTPRS, BRD1, RICTOR, MTR, CPM, TTN, SMTNL2, TBC1D15, MT-ATP6, MAP4K3, ANKAR, BRINP1, EFCAB13, SYAP1, ANAPC16, INSR, DENND4A, MAP3K5, AKNAD1, MAP3K20, RORA, KMT2E, EMC10, RALGAPA1, NBN, ZNF521, BCAS2, ANO5, ZNF782, CPED1, TCAP, ANK3, DDX39B, GRIA4, ZMYND8, RTN3, MAP4K1, RCL1, FBXL5, HSP90AB1, TMEM164, WIPF3, RNPC3, ZSCAN31, ANKRD23, USP8, CCDC196, SCN5A, DAAM1, MFSD11, CCN1, RHOBTB3, PPM1A, MED14, STAB2, DIAPH1, COBL, TRIM56, ABLIM1, PARD3, PLCE1, MED12L, TRIM2, ZBTB20, DPH6, HERC1, TBL1Y, MBTD1, NFIA, MAPK8, USP28, ITIH4, PGM5, MYH7, RNF115, ASB5, TMEM70, LUC7L2, GMDS, BACH2, NIBAN1, PALM2AKAP2, LMCD1, TLE4, TWSG1, SLC25A24, TECTA, GIPC2, MACROD2, BCL2L1, MITF, EIF3J, MYBPH, SUMF1, FGFR1, SOBP, SNED1, ZEB2, MFGE8, SPON1, CFAP61, SNTA1, KPNA5, ELF1, CTCF, ABI3BP, VDAC3, TMCC3, WSB1, ADAMTS17, IBTK, PATJ, ITGB3BP, PPP2R5C, ZCCHC7, YBX3, CASTOR2, CAPS2, CHIC1, CCDC192, KLF12, SLC1A2, CAMK2D, SPIDR, CMYA5, PEBP4, HIPK2, SLC7A5, ZNF44, SMAP2, MYOZ3, BCL2L14, PDE4DIP, LIMA1, SLC20A2, CBFA2T2, ESRRG, NACA, ZNF493, ITSN2, IRS2, PTPN4, RNF146, HSDL2, RASAL2, DYNC1I1, SLC60A2, STT3B, OSBPL6, TRIM54, PPP3CC, BNC2, SIRT5, PIK3CA, MT-CYB, PHYHIPL, PUDP, PAM, MAP3K7CL, INPP4B, CORO1C, YARS1, CBFB, NFIB, LATS1, RAPGEF2, TENM3, ROCK2, TBC1D23, PRUNE2, CHD6, AIG1, SDC4, CEP112, SCFD2, MCC, EGLN1, TNRC6C, ZNF708, UST, CALU, MYL6B, PRKAA2, MSRB3, ANKRD36C, STRADB, OSBPL1A, MYL12B, GET1, CECR2, ANKRD11, KCNQ4, CAVIN4, NKTR, TNKS2, SIRAL2, PHTF1, ALK, FBXO3, ABRAXAS1, COX15, CPLANE1, GANC, DPY30, RUBCN, ANKRD39, DDX17, LRRC2, ACSS3, APTX, SLC25A20, PTP4A1, CA3, LRIG3, ATOSA, PTPRQ, TRRAP, CARNS1, ZHX2, ITGA7, XPO4, ZNF821, MYOM1, CLTCL1, KCNMA1, ATP2A1, MYH7B, OTUD1, IGSF11, IHO1, ATP13A3, JAK2, HIVEP3, TEX2, VIRMA, CDC42BPA, USP24, KALRN, PIGB, CLASP1, CERS5, ZNF638, DECR1, REV3L, AFF1, CEP128, AMD1, STIM1, TNNI1, ATP1B4, ANGPTL4, SHLD1, MT1X, IQGAP1, SLC7A6, SRBD1, NBEAL1, SLC36A4, PYGL, NBPF26, ZNF462, TEAD1, POLB, L3MBTL4, GCLM, CHRNG, MYL3, BTRC, PER3, NR3C1, KIF7, AGO2, ASPA, HOPX, BCO2, LIMD1, CLASP2, NUDT4, CASQ2, SRSF10, TENT5A, ZIC1, FNDC3B, CHD7, IP6K3, PRR16, KMT5B, CCDC88A, GNAL, FOXO1, MICU1, ANXA11, B3GNT5, ANGPT1, KANTR, TOP2B, ZBTB38, ASPN, MAP2K6, FST, NSMCE2, C4orf54, ABCA1, ANGPT2, LMOD1, LRRC8D, GBA2, CELF2, IRS1, PHF20L1, TRA2A, FGD4, FAM184B, ABTB2, SEMA3G, TMED4, ITGA9, MTF2, LRRC8B, UNC79, NUAK1, ASAH1, ZC3H12C, TNNT3, RAB11FIP2, PRKCQ, METTL25, HSPA9, SMPX, SH2B1, MICU3, RHD, ACTA1, JPH2, PAPPA, CRIM1, TMEM120B, SEMA6D, ANXA4, DENND1B, ZBTB43, DES, USO1, TMEM131L, GTF2IRD2, COL5A2, PHF21A, SYNPO, POGZ, GSDME, LSM14A, PNPLA8, ANTXR1, ZBTB35, TEAD4, COL25A1, ZFPM2, BRWD1, SLC35F5, ATP6V1H, TPT1, PIAS1, ZNF589, CBLB, GAS2, GLG1, AMZ1, RBL1, ACYP2, C1orf21, ICA1L, CPEB4, TNNC1, NPHP1, MTIF3, COBLL1, HDAC5, ZNF774, CDH13, TRIM72, LRRN1, ESCO1, TPD52L1, SH3BGR, SH3RF3, PACRG, MTBP, KCTD8, NEK7, WTIP, BZW2, GADL1, RPS29, OTOGL, BMP2K, RAB11A, YIPF7, SLC44A1, CADM1, LETMD1, STAU2, PER1, LNX2, GLYR1, CFAP92, PPP6R2, PABPC4, RNF122, NFYC, SLC7A6OS, ITGA10, SGPP2, MAPK4, CASQ1, LDB3, ATP5F1C, MPHOSPH8, SV2B, CUX1, KLHL41, NSF, ZNF516, RAB1A, MYOZ2, KIZ, CCDC144A, COCH, NQO2, SRRM4, PKNOX2, POLR1C, MYBPC2, RPS4Y1, USP13, ADARB1, RBFOX1, MTREX, CDIN1, ABCA10, ZCCHC2, HDAC4, MSS51, ANOS1, NIPSNAP2, ESR2, RNF19A, ZNF875, CSRP3, TXNIP, TBC1D5, CHRNA1, RAD51B, HELQ, CCNL1, MANBA, LNPEP, GREB1L, CAPN7, RHOBTB1, CCAR1, VPS45, ETFDH, KANK2, RBMS3, CTDSPL, ARHGAP29, LAMA2, LIMK2, RILPL1, OSGEP, LPP, LYPLAL1, PPP2R3A, PTPN21, TMEM63B, SORT1, MME, DISP1, SPRY1, FOXN2, DGKD, SANBR, LARGE1, PIP5K1A, RAPGEF1, NAV2, KLF6, GEN1, PPWD1, P2RX5, AR, CAND2, NAMPT, PDE3A, CUTC, GABPB2, FMNL2, OBSCN, GYS1, HDAC9, SLC24A3, SLC35F3, MAPRE2, ITPRID2, ARL17A, PKD2, DNAJC13, MACROD1, PTPN3, SPOP, LRBA, ENPEP, DTWD2, PLEKHA7, HIVEP1, GDNF, SLC1A3, GIPC1, HS6ST3, INSL6, BACH1, TRAK2, CACNA2D1, FLRT2, AHR, ATP11B, PADI2, YAP1, PHKA2, PDE5A, RPA3, ACTB, CHGB, TMEM232, FBXO32, NEB, SYNM, USP15, HEATR5B, B3GALT5, ANK2, KDM5D, UGP2, SYNE2, ATCAY, COQ8A, EXOC6, IL31RA, GPAT3, SLC25A42, PHC3, COX7A1, ECM2, PTRH2, AGBL1, SRSF12, NDUFB9, ATF2, LRRC28, ZFAND3, SEMA3C, CLCN1, BLCAP, CTNS, PRSS23, SLC24A1, NOTCH2, FRYL, TNNT2, ADAMTS19, MPPE1, PVR, SLC16A10, ATXN7L1, MSI2, SPRTN, SUGP2, TTLL7, SENP6, SPDYE21, POU2F1, NFKB1, ASTN2, CFAP58, MAP4, ARHGAP26, NRG4, ERCC6L2, ADCY2, ASB16, ARHGAP42, TMEM108, LDLRAD3, EHBP1L1, ZNF652, MSL2, PTBP2, ELL2, PDZRN3, CD2AP, DENND2C, TCAF1, CDC37L1, PPP2R2A, PDLIM7, TECR, TRPM3, SCN1B, ERBB4, DDX60L, ABI2, ZMIZ1, HP1BP3, APBB2, ZNF721, TENT2, DST, OTUD7B, PEX1, ZDHHC14, AP1G1, SCML1, CCDC57, ANXA7, RPS8, ARHGAP10, AKR1C2, ZFHX4, APPBP2, SESN1, ABLIM2, PITX2, PDE8A, THADA, CBX1, MED13L, UNC13C, PDXDC1, ULK4, CERS6, GCLC, TMEM14B, FLCN, RHEB, BMERB1, OGT, KLHL31, ARFGEF1, VPS8, NGLY1, LRRC39, CENPP, HIVEP2, PPP3CB, CNIH4, TFPI, TARBP1, FLRT1, HYCC1, TNNT1, YES1, MAP3K4, CAP2, DNAJB14, KLHL33, GTF2I, PAMR1, DNAJB1, DLG1, BICRAL, PPP2R1B, EVA1C, LAD1, ATP9B, SOX4, GNAS, CCDC30, CYP2J2, FSD2, DRC8, PHKG1, RBM24, LCOR, DIXDC1, PALMD, GAB1, RBX1, ARX, PRKCH, NME9

Column: res-133-791-s001.xlsx-All_Cell_Types_DEG-Endothelial
Genes (1121): LRRFIP2, SEL1L, MT-ND5, POLA1, DENND1B, PPFIBP1, SENP5, CDK14, PARN, LRRC1, FHL1, TBC1D1, VSIG10, ACSL3, TMPO, SEPTIN9, DTD1, ESR2, EML1, CCDC92, EGR1, TPM2, ASAP2, CD9, MLXIP, ARHGAP29, GIMAP7, HMCN2, MT-CO1, GTF2IRD1, SLC30A7, GIT2, MRPL16, HES1, CLDN5, TNPO3, ENPP2, TAB2, SMIM7, NEB, SH3BP4, KMT2D, RASSF9, RNF14, RCSD1, ITIH5, SAMD4A, HDLBP, KLF7, BTBD3, GGNBP2, CDC42EP4, DNAJC13, FOXO3, TMEM117, UBB, TFDP2, SLC6A16, ARHGEF2, CPQ, HERC2, TRAPPC8, SYN3, SLC9D1, CDC14A, EMC3, ZDHHC17, TRAF6, ORC2, CMYA5, LPGAT1, OMG, UBA6, CNIH3, MYO1C, RAMP2, CHD7, TEX2, PBX1, AGPS, UBE2D3, MDFIC, PRPSAP1, SMARCAD1, PFDN5, PDE4DIP, ANXA3, SEC23A, RNF122, CRADD, MSRB3, ASS1, FTL, IRF3, PDLIM1, CTNNAL1, TMEM14B, DYSF, NRAP, MSN, VPS54, AGO4, HLA-B, RBL2, KLF12, VAPA, KCTD12, EYS, WTAP, INTS8, RDX, RPL15, MTSS1, CTIF, COL15A1, LYST, STEAP1B, DUSP16, AP3S2, RAD50, FAM171A1, KLHDC2, TCOF1, APPL2, XAF1, SLC38A2, ENG, CD36, CARD8, SPEN, MB21D2, SMIM20, FKBP1A, NDUFB1, LRRC8C, ELAVL1, ITPKC, MTUS1, GULP1, IST1, NHSL2, NOL7, SLC39A10, FBXO28, ZNF621, ITPKB, CEACAM1, SYNJ2BP, CHD2, CNTLN, ABCA1, EML4, CEMIP2, UBE3B, CST3, LSM6, SHOC2, GALK2, BTD, HMG20A, TAOK3, IP6K1, ZNF326, TMEM204, PRORP, ZNF846, MTHFR, TRIM5, PPP2R5A, BTN3A1, VDAC3, UBXN4, FLI1, KANSL1L, ZNF143, APPBP2, STXBP6, PELI1, SPRED1, ZSCAN31, SH3GLB1, SEMA6B, THOC2, PITPNC1, MYH2, RNF111, TOX4, DARS1, EMCN, ABLIM3, STS, ORC4, RPS19, RIN2, TMCC1, ADD1, SEC16A, MIDN, GCN1, CDYL, NUDT9, MPZL1, RHOJ, LYN, CHCHD10, NR3C1, CARHSP1, PHLDB1, MEOX1, AGO1, C1D, CDS2, RHOBTB1, AKAP12, GLIS3, XRN1, HERC1, NNT, SRGN, PLK2, CYFIP1, OSBPL1A, MRPS31, STRBP, SRGAP2C, FKBP5, PRTG, CDKL5, SLC6A6, AHCTF1, KLF2, AUTS2, PPM1F, FBXO31, LHX6, PDLIM5, IGFBP4, VRK2, CBLB, RAB11A, MT-ND3, UBL3, EPC1, TPM3, LMNA, TCEA1, GNAI1, MAP3K8, PPM1D, IL33, SLN, NKTR, PAPOLA, DOC2B, DUSP1, ACVRL1, MTDH, DYNC1I2, MPRIP, SELENOW, ZBTB16, VIM, ZNF106, ATP6V1D, TRA2B, NOS3, PHF8, COX6A2, SPIN1, TESK2, IL15, PIP4K2A, NDE1, TNRC6B, GRAMD2B, ATP5MC2, ACAD11, CXCL12, NDRG4, PSMF1, MTERF1, NES, LYRM2, EGFR, IMMP2L, MT-ND2, JUN, HNRNPDL, ADARB1, ARL5B, FEZ2, CRYZL1, TCIM, GYPC, PCDH17, ZFP64, GJA1, RGS6, ATL2, SULF2, HBB, IQSEC1, BTG1, LARP4, NHLRC3, FAM107A, ARMH4, PIKFYVE, GOLGB1, RNF169, ACACB, DIAPH2, RPS6KA2, TCF15, GAS6, DCTN4, ATP6V0A1, SPPL2A, CDH23, WWC2, KANSL1, NBPF15, RPS6KA5, ENDOD1, RGCC, CACNA2D1, KLHL7, KAZN, MORF4L1, IQGAP1, RNF180, SLC27A1, TMOD3, KLHL24, PRKAR1B, ARHGEF6, RPL13A, MAD1L1, GNAI2, NAMPT, TAMALIN, ZNF366, UGCG, NUP42, LAMA4, SLC1A1, ARHGAP21, PHACTR1, CDC42SE2, PPP1R13L, ATP11C, EEPD1, PRKCA, IFITM3, DAAM1, TYW1, RTF1, SNED1, MAML3, IFT88, SRSF7, MYH9, METTL15, BCL2L14, DEAF1, MAX, NDRG2, MED13L, EXD3, TRIM44, COX17, ZFP36, ARFIP1, BRD2, SRGAP2, STX8, SIPA1L1, RAPGEF2, TRIR, YAF2, LASP1, HLA-DPB1, PTPRG, SSH1, ZNF565, CBL, PLXNC1, RAD51B, LRRC41, SLC13A4, VCL, C2CD3, CA4, CDC37, LRRN2, PTPRN2, RICTOR, BICD2, PPP1R14A, RALGAPB, PTPRR, FADS3, BKGD, BMPR2, KLHL5, ANAPC1, SCLT1, PRDM16, SAMD12, BSDC1, TMEM44, CNOT4, CAPN2, FGD4, CD47, PATJ, DDX60L, SIN3B, PILRB, MLLT6, BCL9, KITLG, NCOR2, RAPGEF3, ST6GALNAC3, RIGI, TMSB10, ENAH, ARID2, TPST2, SLC9C1, CCSER1, STK32B, TUT4, MBTD1, RELL1, FBXO34, ACSS2, HOXD3, CD74, ANXA1, BIN3, PLSCR1, H3-3A, SRCAP, PAN3, HIPK2, RBMS3, MTURN, SORBS1, MYO5A, CD93, MYL3, ATP5ME, FAM89A, KCNC4, CC2D2B, CKM, SNRK, L3MBTL4, ATP8A1, ZSCAN30, CABIN1, GATAD2A, RFX2, HERC6, MOSMO, NAV2, MT2A, SUN1, BPHL, JUNB, PDZD2, C9orf85, LNX1, CX3CL1, CALCOCO2, NFATC2, PAPSS2, SRSF4, URB1, DSCAML1, FUBP1, ZNF644, TMEM65, RPS3, HLA-DQB1, NFIB, STK38L, BTG2, CCDC68, NDUFA10, EDN1, FRMD4A, FERMT2, RPP38, ABHD3, MTHFD2L, TTL, TASP1, RPS20, ADAM23, ASXL1, MYO10, FRY, TTBK2, IPO5, PSMD12, PCSK5, SERBP1, HOOK2, MAP4, CELF2, RASSF1, SBF2, MAP3K20, SYT1, LIMS2, GAB2, ACE, ZNF251, SOBP, IFI27, SEPTIN2, ZNF552, ADAMTS9, FYN, NEDD4L, RPL12, MICU1, CDK11B, AIF1L, BICD1, ZNF611, PPP1R9A, RBM3, TMX3, EHMT1, CASP10, NHLRC2, GOLPH3, PRKCI, ZNF160, RHBDD1, PMM2, FTH1, SLC33A1, ANKRD6, FBXW11, RYBP, AAK1, KCNB1, SPATA6, ARMC8, TERF2IP, NEBL, PALMD, ISOC1, NDRG1, FOXK2, LIFR, AKAP10, TNFSF10, NFYC, MSH3, TRAK2, MAST2, TLL1, DNASE1, SYNE1, NOCT, CASP7, BCR, FABP4, FRMD4B, HADHB, SPATA13, ZNF808, SPECC1, FOXN3, ACBD3, FN1, FOXO1, MB, NNMT, NMT2, H6PD, ZNF521, ZNF274, PHLDB2, LIMS1, RSU1, RSAD2, MCTP1, TNNC1, NEURL1B, PLS3, PLVAP, CEMIP, PALLD, GFM1, ARPC3, ARHGEF10, SBNO2, TACC1, MLLT3, SLC25A13, OSBPL10, ENTPD1, BTF3L4, PARP14, SAP30BP, PPM1H, RMND5B, MAEA, ATXN3, FBXO22, ARL17B, STAG1, MEF2A, JAM3, CDR2, PECAM1, SRP54, FARS2, UBE2Q2, SLC25A16, MCC, ECSCR, RETREG3, HIF1A, RPL26, P2RY8, JAM2, CCDC144A, BICRAL, TINAGL1, KCMF1, PAIP2, INF2, ERAP1, YBX3, MAPK9, TSPAN13, MLKL, TSPAN2, PTGER4, KLF4, EIF1, APC, RAPGEF5, PPP1R10, ZNF512, TIMP3, HERPUD2, DAPK2, ARHGEF37, PPARG, TUSC3, FOSL2, ZNFX1, COL18A1, ADCY9, MARK2, KIAA1671, UBC, GSE1, USP37, PACRGL, FXYD6, ARPC1B, ABHD2, DAP3, IDO1, ZNF43, GOLGA4, RUNX1T1, SUPT16H, PHLPP1, PCMTD2, SAFB, PLPP1, EXT1, LRMDA, SLC44A2, PUM1, RHOB, ITPR1, LARP1B, GATAD2B, SAMHD1, SENP7, CDC16, PER1, PACS2, TM4SF18, ST8SIA4, CNOT6, SRSF1, UACA, TRIM4, MICAL3, CGGBP1, CERS5, INPP5D, ARHGEF28, LIPA, SMIM8, ADD3, TCAP, LARGE1, ANKRD28, TIPRL, PIBF1, CFAP161, RPRD2, CYYR1, MRTFB, ZNF438, SIPA1L3, MAP3K2, RALB, SLC30A9, FAM13B, CHSY1, TLE4, CEP85L, HIP1, TLN2, MAST4, PRKDC, CCDC171, SOCS3, TSPAN9, NUDCD1, RALGAPA2, BDP1, RAP2A, HSP90AA1, BACE2, MAPK6, MYO1B, LAP3, TCAIM, PWWP2A, RNF121, TMEM135, CDC37L1, SGCE, EDEM3, MAU2, CC2D1A, ADAMTSL3, CLASP2, RAP1GDS1, DGKH, NOTCH4, PPIG, CCNL1, ZMYM5, NEDD1, BCAP29, TET3, TFPI, CRYAB, TGFBR2, PRKCE, THSD7A, NACA, MXD4, BCL2L1, ZNF362, DYNLT5, IFI44L, PRPF8, UNC5B, TMEM255B, AVL9, TSPAN7, NUP133, ARF1, CD300LG, SPTBN1, CALM1, EFCAB14, CRIM1, CHD8, SOX17, ATP11A, ANKUB1, EGLN1, POMP, PPP2CA, LTBP4, CTBP2, COX5B, FOSB, UQCRB, SLCO4A1, CPAMD8, CMTM7, RLF, HLA-E, TSPAN15, HIPK3, ATXN7L1, VKORC1L1, ZNF532, KCNJ6, YARS1, ZDHHC5, INPP5K, STK38, APOLD1, SESN1, PFKFB3, TUT7, CBFB, ACTR3, HIVEP1, ETS1, ERO1A, ADGRF5, EVA1C, APLP2, SRSF5, LGALS3, STAT5B, CLMN, EPN2, ZFP36L2, ATR, GLCE, FILIP1, NCALD, PELI2, STX12, TGFBR1, MEOX2, SH3RF1, ZNF385D, SNTB1, IFI16, PTGDR, GPCPD1, INPP4A, PSD3, GAB1, ZDHHC20, CSTPP1, IQCJ-SCHIP1, TM9SF4, TEAD4, MYL2, VWF, WWP2, IER2, REV3L, SH3BGRL, ATP2C1, STAT1, SMAD9, ZC3H13, PXDN, NFKBIZ, IP6K2, ARNT, ADAMTS1, DNAJC18, PHF2, PTBP1, NASP, SESN3, H3-3B, CLEC2B, DCAF5, PLSCR4, DCTN2, TOP1, TNNT1, KATNBL1, PBX3, APOL3, PPP3CB, CCND3, CELF1, ZNF346, LMCD1, TMBIM6, USP3, MT-CO2, CHD4, SON, ABR, AFAP1L1, SLTM, RANBP17, ADAM17, LURAP1L, TRIP10, FNTB, HNRNPH1, IFT43, BAIAP2L1, TRAK1, VPS45, IVNS1ABP, NDEL1, ATP8B1, PLCB1, RNF115, DCAF16, SFMBT2, UVRAG, C1orf54, ARPC2, RNF125, RPGR, KAT2B, NCOA3, PABPC1, RPS26, DHRS3, SHROOM4, QRICH1, IGFBP3, SYN2, JAG1, IL1R1, RASSF3, ZFYVE9, MGAT4A, SHISA5, SHANK3, BTBD7, MYBPC1, JUND, TPM4, YWHAG, MCL1, TBL1XR1, SPRY1, ARHGAP26, FOS, PTPN21, OSMR, RNF130, GAPVD1, CD58, NEDD4, BMS1, UGP2, SNX2, GIMAP8, AMZ1, GCNT1, OSBPL2, ENTPD4, TSPAN18, RECK, PRPF40B, RUSC2, PRKRIP1, WDR11, TRIP11, EIF2B3, CNOT10, PREP, SH3BP5, POLK, ANO6, RCAN2, TBC1D8, RNF214, LRRC8D, PMS1, FOCAD, FABP5, ALPK1, ZBTB35, MAP2K6, LTBP1, TNNI1, HGSNAT, PLEKHA2, FRAS1, PYGM, NHSL1, SCAMP1, TMEM87B, PLEKHG1, MPHOSPH8, HMCN1, TANGO6, COL4A2, PIK3R3, ACTN2, CXCL2, OFD1, TEK, NR3C2, ZNF331, CNTNAP3B, PICALM, CC2D2A, TSC22D3, ARID5A, PRKD1, MKLN1, BABAM2, EXOC7, PIH1D1, FGFR1OP2, PCGF5, RAD54L2, PRAG1, CAV2, MFHAS1, CHMP3, CNOT11, FAM135A, GALNT15, VWA8, CAV1, CDK6, EMP1, SCAPER, NIPAL2, SMARCA2, FUT8, BHLHE40, CHORDC1, MCF2L2, STARD8, TUBE1, CPNE2, WDFY1, ATP2A2, MYL9, SLC35D4, MAP2K1, CDC42EP3, JMJD1C, SLC14A1, FBRSL1, BTNL8, SF1, GLS, FBXL17, SLC38A6, ILK, NARS1, LRIG1, SMAD1, COPG2, AKAP7, LGALS1, CLEC2D, CPED1, KALRN, SSBP4, MYO9A, RBP7, HDAC8, MYO5C, FKBP9, RFTN1, CSE1L, MYH7, WDR73, CALCRL, SORBS3, RBM28, TMEM165, KBTBD2, REEP2, PEX1, LSG1, CPD, HNRNPH3, SLC2A3, GABPA, ZNF91, ZMYND11, KPNB1, ARRB1, ATP6V1A, ANP32A, CWF19L1, CLEC1A, TMEM245, CEP135, EIF3K, DISP1, RIMKLB, LIMCH1, GRB2, ZNF586, CEP120, MAML2, RUNDC3B, AAGAB, ICAM1, USHBP1, SNX25, SUCLG2, IPO9, MFGE8, SPOPL, NHERF2, TCF25, EPHB4, FAM204A, PRIM2, UBP1, RPS12, SNX1, SCML1, GBP2, CPSF6, PRICKLE2

Column: res-133-791-s001.xlsx-All_Cell_Types_DEG-FAPs
Genes (667): ETFDH, PALM2AKAP2, EEF1A1, CCNL1, TCAIM, ZNF83, DBN1, PHLPP1, MRPL33, KIAA1755, TRIOBP, TGFBR2, CAMK2D, PTPN11, ABCA8, COX6A2, C1R, MYH7, DYNC1I1, MMP16, ANK2, SPARCL1, MRC2, L3MBTL4, TENM2, IFT140, PCDH7, LPP, SMURF2, FHL2, AOX1, PABPC1, ARHGAP10, DPP4, VMP1, MAML2, GLS, KIFAP3, FGGY, TTN, GNG2, CMYA5, UMAD1, PKDCC, MYO9A, COL12A1, CCDC80, CPQ, ADARB1, AGPAT4, MYH1, PI16, SPAG17, MARCKS, CBLB, CD63, ARID5B, AFF3, LONRF1, ARIH1, ZEB2, CALCOCO2, ADAMTS3, DLGAP1, GHR, NCAM2, SYNE1, GBE1, DOCK4, PLD5, SDK1, LRRN3, TPRG1, CDC42EP4, LIMD1, MAP4, CCDC85A, PTGDS, PRELP, NTM, CREB5, SPTAN1, MGST1, DLGAP4, TMEM132C, DPYD, FNDC5, DSCAML1, NEK11, JUNB, NCKAP5, RAB11A, MTERF4, KANK1, FRY, FOS, STAU2, CDH11, UBXN2A, KCND2, CTDSPL, LMNA, PLSCR1, PMS1, EGLN3, TPM4, SEMA5A, PTPRG, GREB1L, GAS6, TANC2, LARP1B, SLC24A3, HPSE2, UPF3A, TMSB4X, SLC25A48, PRKD1, CDR2, EGR1, RUNX1T1, COL6A3, ZFP36L1, FGF1, AIG1, CCDC196, RUNX1, ZFAND5, DPYSL2, WASF3, CLIC4, SIPA1L3, IGFBP5, IQSEC1, ZMIZ1, KLF6, NBPF1, ZNF385D, SLC7A6, FGF7, MAN1A1, FOXP2, IL16, KCNMB2, STAT3, RNF144A, MITF, HDAC4, ATP13A3, ELN, ABCG1, GPX3, IER2, SLC2A13, DDX5, COL5A3, ACTA1, TNS1, FREM1, VGLL3, SERPINF1, PLPP3, ZNF718, HIP1, OAF, NR3C1, PDGFD, TOP6BL, CMKLR2, LIFR, SVEP1, KCTD3, ERC1, LTBP4, MAP2K5, MT-CO1, HS3ST1, SPTBN1, BASP1, AHCTF1, FAT1, FBLN2, IGF1, KDM7A, TMTC1, OGDH, ADAMTSL3, YAF2, APCDD1L, EPHA3, GXYLT2, CC2D2B, SOD2, CALM2, ITGA5, HIPK3, HEG1, TBC1D5, SCN7A, ITSN2, SLIT3, NAA11, SLIT2, MAML3, FBXL7, ACVR2A, NID1, PRRX1, ANKUB1, RERG, STON2, MT-CYB, MPHOSPH8, ABCA3, FYN, IGFBP7, TNXB, IGF1R, CXCL14, RGMA, DPT, UBE2H, SUGCT, NIPAL2, PLEKHG1, NR4A1, MEDAG, FST, CALCRL, ADA, STK32B, BNC2, FGD5, LMO3, ZNF706, SAMHD1, AHDC1, AZIN2, FOXO3, MYOC, PALM, ZC4H2, BOC, SEPTIN11, ZNF251, FTL, OSBPL8, OGFRL1, RPLP1, STARD9, ARHGAP21, LRIG1, PTBP2, PCOLCE2, JDP2, SLC35D4, LHFPL6, CRISPLD2, SLC8A1, NECTIN3, GLYATL2, UBE2E2, GALNT15, JAZF1, LOXL2, CCND3, SCARA5, IMMP2L, BMPER, BAG2, LRRTM4, KCNH1, TRAK1, SEM1, IWS1, OSMR, FNDC1, DNAJC1, FBN1, HSPG2, GLRX, TNNT1, FAM227B, RET, MRTFA, CDK8, BICC1, BTG2, PTMA, NTN4, GLUL, ELF1, RHOA, COL4A2, PDK3, VIM, RFX2, SRPX, ALPK3, C6, TMEM165, MTMR8, TRIM5, COL15A1, LRRC8C, RPL28, SORBS1, TRERF1, CCBE1, TNNI1, DAAM2, FOXO1, LDLRAD4, SYTL4, RETREG3, NCOR2, COL4A1, SEMA3C, CTTNBP2, TMTC2, NNMT, ACADL, RAB23, BMP6, SHISA6, ARHGAP20, NAMPT, MCF2L2, AKNAD1, MMP2, ADAMTS5, RBPMS, ITGA11, MT-ND1, PCSK7, PHC2, DMTF1, BICD1, TTC39C, KLF12, ANXA1, CKM, GPC6, CA3, UST, TRHDE, GLIS3, NFIX, H3-3B, S100PBP, SNED1, FLRT2, MEOX2, ITGBL1, CACNA2D1, GFRA1, ANGPT1, IQCN, SPSB4, C1S, ATP2B4, ADRA1B, LURAP1L, USP53, B4GALT1, ADAMTS2, TLN2, ANKS1B, ERBB4, STX7, CD34, ARHGAP29, APBB2, PTPRD, MMP24OS, S100A4, THSD4, ADCY1, JUND, PPFIBP1, CHD9, KIAA0040, CAMKMT, PLXDC1, COL5A1, HRH1, CD55, KIAA1217, GUCY1A1, ABCA9, MLIP, DOCK9, ASAP2, TXNRD1, PDE5A, LAMB1, ALDH3A2, KCNS3, RAP1GDS1, PSD3, CMTM8, SLC2A3, PLAU, ADH1B, CDH18, EPB41L3, LEPR, ERCC1, STOM, SH3PXD2B, CAMK1D, OTUD7A, RIPOR3, EMP1, PDZD2, YBX3, CLSTN2, HP1BP3, CFD, KAZN, KANSL1L, DPH6, NFKBIZ, CRADD, TBC1D12, MMP19, MID1, ARHGAP6, EYA2, GALNT16, RNF212, FMNL1, LAMA2, SOX5, IFI16, SOCS3, MRPS6, APOL3, ROBO1, GLI2, LIMCH1, LPCAT2, NAV2, PDE4DIP, SMARCA2, KCND3, FLNB, TBC1D19, CEMIP, AMZ1, OPHN1, LRRC7, SLC5A3, CHST9, ADM, ZSWIM6, ATP1B3, RHEB, SHOC1, COL11A1, SLC7A6OS, AXL, MT-ND3, CCN2, JUN, ARHGEF10, MT-ND5, ADD3, SLC25A13, PDK4, SLC6A1, SREBF1, TMEM108, ZBTB16, RSRP1, XRRA1, B2M, SDC2, EPC1, FBLN5, FKBP5, THBS3, MB, BCL2, EYS, MALRD1, MYL2, DENND2B, GPHN, EDA, FOSB, ZNF737, NHSL1, ZFP36L2, MYH13, PRICKLE2, ROR2, FARS2, UNC13B, PRELID2, PITPNC1, COL6A2, RASAL2, MRPS31, ROR1, AMPH, CALD1, STEAP4, ANKRD36C, SFRP4, CRY1, TRPM3, TTLL7, CACNA2D3, TXNIP, EPB41L2, LSP1, FAM13C, ECHDC2, ZNF208, EFNA5, APOD, LMX1A, RND3, KLF9, PLD1, PER1, OSBPL10, MAP3K1, REDIC1, MFAP5, TAOK3, LAMA4, ZFP36, SYNJ2, PLCB1, BCL6, CEBPD, NLGN1, HHIP, SPOCK1, LMOD1, SNX24, SLC9A9, NEGR1, SLC19A2, STK17B, DNM1, TTC7A, SNTB1, NAP1L1, DPP6, SCML1, C3, ENPP1, MAMDC2, PTEN, LAMC1, ZNF423, DHRS3, NEXN, ZNF318, MGP, FAP, MCL1, SMG6, AGAP1, RASSF3, AOPEP, NAALADL2, SNRNP70, ZNF862, PTPRE, CLIP4, NAV3, ADCY7, COLGALT2, LDB2, FHOD3, FSD1L, IQSEC2, TMEM14B, TIPARP, MTCH1, TCAP, TACC1, DDX21, PLEKHA5, GNA13, NFATC1, HMCN1, TSC22D3, TRIO, DCBLD2, HERPUD2, SRGAP1, ZBTB1, LRP1B, THSD7A, SCD5, TC2N, GAB1, PROCR, CCN5, PXDNL, RIGI, SLC40A1, NEB, ITGA8, NFATC2, SERPING1, KLF2, PTPN9, ARGLU1, PID1, PTPN12, PCSK6, CHPT1, ANTXR2, HUNK, GLIPR2, CCN1, C1RL, MYADM, TMEM150C, DIAPH2, HLTF, EIF4A1, MEIS2, PROS1, LTBP1, AZI2, MINDY4, PRR16, ADAM33, EPHA7, TUBA1A, DUSP1, RNF19A, TAGLN, DISC1, ENOSF1, EIF4G3, ADAMTSL2, ELL2, CFH, FGF14, MUSK, TMOD2, GRK5, TNNC1, ELL, HIF3A, HMCN2, SLC60A2, COL8A1, CDK6, MT-ND2, STX16, EXT1, IGFBP4, RAB30, MTSS2, DST, VCL, MKLN1, YEATS2
